Paper: PMC10053845
Gene lists read by software from the paper's tables and supplementary files (Rummagene). Names were converted to human gene symbols, whatever the organism studied; row order is not kept.

Column: life-13-00604.nxml--Splicing_Factor
Caption: main mechanism by which DIRK1A kinase regulates the activities of these SR proteins [62] (**Table 1**)  Representative splicing factors, their phosphorylation, selective kinases and function affectedPRP28PRP6PRP31SAP155SF1SRSF1SRSF2SRSF6SRSF7SRSF10SAM68SPF45U2AF65
Genes (10): PRPF31, RBM17, SF1, SF3B1, SRSF1, SRSF10, SRSF2, SRSF6, SRSF7, U2AF2
